Paper: PMC7767998
Gene lists read by software from the paper's tables and supplementary files (Rummagene). Names were converted to human gene symbols, whatever the organism studied; row order is not kept.

Column: Table_11.XLSX-Sheet1-Table_S11_Topological_details_for_the_PPI_network; Table_10.XLSX-Sheet1-Table_S11_Topological_details_for_the_ceRNA_network; Table_12.XLSX-Sheet1-Table_S12_Topological_features_for_each_gene_in_PPI_network; Table_12.XLSX-Sheet1-Unnamed_2; Table_12.XLSX-Sheet1-Unnamed_4
Caption: by the lncRNA signature, we established a PPI network by STRING (Figure 6A and **Supplementary Table 11**)  Topological details for the PPI network  Click here for additional data file
Genes (20): PBK ACSL4 E2F7 KIF23 HOXA3 CLSPN PTGS2 CCNE1 HOXA10 CCNB1 E2F1 CEP55 RRM2 CBX2 POLQ CDC25A ZWINT HOXA9 EZH2 E2F2

Column: Table_6.XLSX-Sheet1-Unnamed_1
Caption: total of 279 lncRNA-miRNA interaction pairs were identified, including 74 lncRNAs and 16 miRNAs (**Supplementary Table 6**)  The lncRNA-miRNA interaction pairs predicted by miRcode  Click here for additional data file
Genes (35): POLQ E2F1 FOXF2 NPTX1 SALL3 HOXA9 CBX2 CEP55 CLSPN CCNB1 CPEB3 PROK2 PBK AXIN2 ELAVL2 EPHA2 CDC25A E2F2 EZH2 DACH1 ITGA2 PTGS2 HOXA3 SLC7A11 GNAL ZWINT HOXA10 ACSL4 KIF23 GLUL LRRC1 RRM2 CCNE1 E2F7 NETO2
